Paper: PMC11308427
Source: Rummagene, which extracts columns of genes from supplementary tables. Genes are given as human symbols even where the study used another organism, and not in the table's order.

Column: 12931_2024_2934_MOESM2_ESM.xlsx-Sheet1-geneNames
Genes (11): CLOCK EP300 MEI1 MRTFA NAGA RBX1 SREBF2 TCF20 TOB2 XRCC6 ZC3H7B
